Source: Rummagene, which extracts columns of genes from supplementary tables. Genes are given as human symbols even where the study used another organism, and not in the table's order.

Genes (10): DUOXA1, CYP3A5, CD177, SLC14A1, TGM4, VSNL1, DAPL1, SCGB1A1, KRT15, UPK1A
Column: cells-11-03776.nxml--Down-Regulated
Caption: MYH11, and ITGB6 were the 15 hub genes with the highest degree of connectivity. **Table 6**  The information of hub genes in PPI networkITGA2CAV1ITGA3PRKCAITGB4VEGFAITGA8METMMP9MYH11GPC1CAMK2BLAMA3PAK1ITGB6

Genes (10): SLC45A2, SERPINA3, DLX1, SIM2, LUZP2, TDRD1, OR51F2, CRISP3, ERG, OR51E2
Column: cells-11-03776.nxml--Unnamed_3

Genes (15): ITGA3, ITGA2, MET, PRKCA, MMP9, VEGFA, PAK1, ITGA8, LAMA3, CAV1, CAMK2B, ITGB4, ITGB6, MYH11, GPC1
Column: cells-11-03776.nxml--Hub_Gene

Paper: PMC9736264
